Gene lists read by software from the paper's tables and supplementary files (Rummagene). Names were converted to human gene symbols, whatever the organism studied; row order is not kept.

Genes (24): ADORA2A BTLA CD160 CD244 CD274 CD96 CSF1R CTLA4 HAVCR2 IDO1 IL10 IL10RB KDR KIR2DL1 KIR2DL3 LAG3 LGALS9 NECTIN2 PDCD1 PDCD1LG2 TGFB1 TGFBR1 TIGIT VTCN1
Column: sj-xlsx-3-bcb-10.1177_11782234241285648.xlsx-ENO1_Immune_markers-Unnamed_13

Genes (41): CCL1 CCL11 CCL13 CCL14 CCL15 CCL16 CCL17 CCL18 CCL19 CCL2 CCL20 CCL21 CCL22 CCL23 CCL24 CCL25 CCL26 CCL27 CCL28 CCL3 CCL4 CCL5 CCL7 CCL8 CX3CL1 CXCL1 CXCL10 CXCL11 CXCL12 CXCL13 CXCL14 CXCL16 CXCL17 CXCL2 CXCL3 CXCL5 CXCL6 CXCL8 CXCL9 XCL1 XCL2
Column: sj-xlsx-3-bcb-10.1177_11782234241285648.xlsx-ENO1_Immune_markers-Unnamed_24

Paper: PMC11526306
